Paper: PMC13625786
Gene lists read by software from the paper's tables and supplementary files (Rummagene). Names were converted to human gene symbols, whatever the organism studied; row order is not kept.

Column: mmc1.xlsx-ATP-Unnamed_1
Genes (61): AFDN, ARGLU1, ARHGEF6, ARHGEF7, B3GALT6, C16orf46, COG3, CRY1, DNAH14, DNAJC13, DUS4L, DUSP7, EHMT2, ESPL1, FER1L5, FRMPD2, FZD1, GCDH, HECTD2, IL18R1, INTS5, ITGB1BP1, KCNQ4, KIAA1217, LRP1B, LRRC8C, LUC7L3, MAGEA6, MAP3K4, MASP1, MSANTD1, MYH9, MYO18A, NEDD8, NLRP3, NUP210L, PKD1L2, PRP4K, RASSF2, REEP2, RGL1, RNF19B, RP1, SENP7, SEPTIN2, SFI1, SLC38A5, SLC44A1, SNX16, SORBS2, SRSF1, SYNE1, SYNE2, TMTC2, TOP2A, TP53TG5, TRIM49D1, TTC12, TTN, VWF, ZFC3H1

Column: mmc1.xlsx--ATP-Unnamed_1
Genes (18): CNTN4, EEFSEC, FBXL13, GOLGA2, GPKOW, GRM5, HIVEP2, IL1RAPL2, LCA5, MAP3K5, NBN, RCN1, SFSWAP, SP2, TENM2, TIGD7, TMEM117, ZNF217
